Paper: PMC9528698 (part 24 of 51)
Source: Rummagene, which extracts columns of genes from supplementary tables. Genes are given as human symbols even where the study used another organism, and not in the table's order.

Column: NIHMS1835045-supplement-Supp_table_26.xlsx-control_PKP2-Gene
Genes (275): ABHD14B, ACTR1B, ADA, ADAMTS9, ADCY6, ADCYAP1R1, ADH1B, AHI1, AKR1E2, ANAPC13, ANGPT2, ANKRD13D, ARFGAP2, ARFRP1, ARHGEF2, ARHGEF40, ARPC5, ASB13, ASPSCR1, ATXN7L3, AVIL, BMP5, BMX, BRD9, BTBD19, C8orf88, CAMK2N1, CAPN1, CBX3, CCDC183, CCL2, CD163L1, CDH2, CDH20, CDON, CHD3, CHD4, CHRM2, CIAO1, CLK2, CLVS2, CMYA5, CNOT12, COL1A2, COL27A1, COL6A2, CPNE5, CRHR2, CSF1, CTDSP1, CWC25, CYRIA, DCAF15, DDX18, DDX21, DDX46, DENND2A, DHX16, DHX33, DHX38, DNTTIP2, DOK1, DTX3, DUS2, DUS3L, E2F5, EDNRA, EFNA5, EIF2B2, EIF2B4, EIF2S2, EIF5B, ENTR1, EPHA2, EPHB6, EPS8L1, FAM110B, FAM217B, FAM50A, FBXO40, FDFT1, FGF10, FGF12, FKBP10, FLOT1, FSAF1, FTSJ1, FYB2, FZD4, G0S2, GABBR2, GATM, GGT5, GGT7, GNL3, GORASP2, GPAT2, GPATCH2, GRIN3A, GRXCR2, GTPBP8, GUCY1A1, GUSB, H3-3A, H4C3, HGF, HIC1, HMGXB3, HNRNPA2B1, HNRNPAB, HNRNPDL, IER5L, IFIT3, IFT38, IL36R, IMP4, IMPA2, IRAK4, ISYNA1, ITPRID1, KIN, KLHL31, KMT2B, LGALS2, LGALSL, LIN7B, LIPA, LIPI, LRP4, LRRC39, LTBR, LUC7L3, MAP1A, MAP3K12, MAP3K8, MATCAP1, MCC, MCM10, MCRS1, MEF2C, MEST, MLX, MOV10, MPDU1, MRPS16, MRPS5, MT-ATP6, MT-ND3, MTCH1, MYH15, MYH6, MYL7, NAB1, NAGLU, NARS1, NAV1, NEBL, NEURL1B, NFATC4, NGF, NID2, NKAPL, NOC2L, NOM1, NOTCH1, NOTCH3, NPY1R, NR2F2, NRARP, NT5DC2, NUAK1, OAF, OLFM2, OSMR, PACSIN3, PALM, PDE10A, PDE1C, PDGFRB, PGP, PHF1, PIH1D1, PIP4K2C, PLA2G2A, PLEKHG3, PNKP, PNN, PNRC1, POLM, PPP1R10, PPP1R12C, PPP1R17, PPP1R3B, PTGES2, PTGIR, PTP4A3, PTRH2, PURA, RAB3D, RASL11A, RASL12, RBM28, REM1, RGL3, RHBDF1, RING1, RMND5B, RPS6KL1, RRP8, RWDD1, SEPTIN4, SERPINE3, SH2B3, SH2D3C, SLC29A1, SMC6, SMYD1, SNCG, SOCS5, SON, SORBS3, SPRTN, SPRY1, SREBF1, SRPX2, SRRM2, SRRT, SRSF1, SRSF10, SSBP4, SSTR2, ST3GAL5, STARD8, STX16, SURF4, SYPL2, TBC1D2B, TBX2, TBX3, TCF25, TCHP, TCIRG1, TECRL, THBS4, TIGAR, TIMM8B, TMA16, TMEM214, TMEM223, TMEM63A, TMEM87B, TNFRSF1B, TP53I11, TRDMT1, TRDN, TRIM54, TRIP10, TRMT10C, TTC7A, TTYH1, TUBGCP2, USP1, WASHC1, XPA, YJU2B, ZBTB24, ZNF22, ZNF335, ZNF35, ZNF385A, ZNF431, ZNF521, ZNF677, ZNF92, ZRANB2

Column: NIHMS1835045-supplement-Supp_table_26.xlsx-control_PVneg-Gene
Genes (52): ACAA1, ACTR1B, ADAMTS9, AHI1, AKR1A1, CCL2, CCNL1, CIAO1, COL1A2, COL6A2, COPB2, COPS6, DDX21, DUS3L, ENTPD2, G0S2, GNL3, GPC1, HNRNPA2B1, HNRNPDL, IER5L, ISYNA1, KLHL31, MAP3K8, MATCAP1, MEST, MPDU1, MTCH1, MXRA8, NARS1, NAT9, PCOLCE, PHF1, PLA2G2A, PNRC1, PTP4A3, RABL3, REM1, RHBDF1, RHOT2, RING1, RPS6KL1, RWDD1, SAT1, SLC7A5, SNCG, SOCS3, SON, STX16, TPM2, TPR, ZNF830

Column: NIHMS1835045-supplement-Supp_table_26.xlsx-control_RBM20-Gene
Genes (34): ADA, ADAMTS9, AVIL, BICDL1, CCL2, CDON, COL27A1, DENND2A, EFCAB5, G0S2, GABBR2, GGT5, GRIN3A, HIC1, IER5L, MCC, MEST, MOV10, NGF, OLFM2, PDGFRB, PLCXD3, PLEKHG3, PNKP, RAB3D, REM1, SH2D3C, SSBP4, SSTR2, ST3GAL5, STX16, TNFRSF1B, WASHC1, ZNF521

Column: NIHMS1835045-supplement-Supp_table_26.xlsx-control_TTN-Gene
Genes (89): ADA, ADAMTS6, ADAMTS9, ANGPT2, ANKDD1A, BICDL1, BTBD19, CCL2, CD44, CDH20, CMTM8, CNTN5, COL1A1, COL6A2, EFCAB5, EPHA2, EPS8L1, FAM110B, FAM43A, FBLIM1, FGF10, FGF7, G0S2, GABBR2, GGT5, GPAT2, GRIK1, GRIN3A, GRXCR2, HGF, ISYNA1, ITPRID1, KAZN, KCNJ8, KCNQ1, LDHAL6A, LGALS2, LIN7B, LTBR, LURAP1L, MAP3K8, MAPT, MARCKS, MATCAP1, MCAM, MCC, MCM10, MEST, MGST1, MIDN, MT1A, NAV1, NFE2L3, NID2, NR2F2, NT5DC2, NUAK1, OLFM2, OSBPL10, OSMR, PAPPA2, PDE10A, PDGFRB, PI15, PLA2G2A, PLEKHG3, PNKP, PNRC1, PPP1R17, PTP4A3, RAB3D, REM1, SERPINE3, SH2B3, SH2D3C, SLC7A5, SNCG, SREBF1, SSBP4, SSTR2, ST3GAL5, STAC, STX16, SYNGAP1, SYPL2, TEX14, TGFBI, TP53I11, ZNF521

Column: NIHMS1835045-supplement-Supp_table_12_10.xlsx-LMNA_control-Gene
Genes (93): ABTB2, ANKRD33B, ANTXR2, APPL2, ARHGAP24, ARRDC3, ATOSA, ATP10D, BCL2, BTBD8, C1orf21, C6, CBFB, CCDC93, CCND1, CLEC16A, COL23A1, CPEB4, CPM, CREBRF, CRIM1, DHRS3, DOCK5, DPYSL2, EPB41L4B, EPHA7, FGD4, FKBP5, FNDC3B, FOXO1, FOXO3, FRMD4B, HBA2, HBB, HEG1, HMGB2, ID2, IGFBP2, IRAG2, JUND, KIFAP3, KLHL36, LDLRAD4, MAP2, MATN2, MBOAT2, METRNL, MLLT3, NAP1L3, NECTIN4, NFKBIA, NHLH2, NLE1, NPPA, NPPB, PARVA, PDE3B, PDZD2, PHLDA1, PIK3R1, PLCE1, PLK1, PODXL2, PRICKLE2, PTPN14, RANBP17, RBL2, RPGR, RPS6KA2, SARM1, SGK1, SHC4, SLC6A6, SORT1, SPOCK1, SPRY2, SRCIN1, TBC1D22B, TBCC, TMTC1, TSC22D2, TTC39C, UNC80, USP53, UST, WNT9A, XPO1, XPR1, ZBTB16, ZBTB7A, ZNF106, ZNF189, ZSCAN4

Column: NIHMS1835045-supplement-Supp_table_12_10.xlsx-PKP2_control-Gene
Genes (65): ACSS3, ADGRL3, ANKRD33B, ANTXR2, ARHGAP26, ARHGAP42, ARRDC3, ARSJ, ATOSA, ATP10D, ATRNL1, BCL2, BICD1, BOK, C14orf132, C1orf21, C5orf46, C6, CBFB, CCDC93, COL23A1, CRIM1, CYTIP, DPYSL2, EXT1, FBXW9, FGD4, FKBP5, FNDC3B, FNIP2, FOXO1, FOXO3, GPR27, HEG1, HMCN1, IER3, IL31RA, KLHL36, LDLRAD4, MBOAT2, MLLT3, NAP1L3, NPPB, PDZD2, PHLDA1, PIK3R1, PLCE1, PRICKLE2, PTPN14, PTPRM, SLC6A6, SOCS2, SPINK1, TMEM164, TMTC1, UGGT2, UST, WNT9A, XPR1, YBX3, ZCCHC7, ZMAT1, ZNF106, ZNF189, ZNF775

Column: NIHMS1835045-supplement-Supp_table_12_10.xlsx-RBM20_control-Gene
Genes (29): ACTA1, ADM, AQP9, BACH2, BCL2, C14orf132, CHGB, COLQ, CREBRF, CTU1, EPB41L4B, FKBP5, FSTL3, HBB, HLA-DMA, IER3, IGFBP2, MBOAT2, MLEC, MT-CO3, NPPB, PDE3B, PHLDA1, PLCE1, SCGB3A2, SLC6A6, SPOCK1, XPR1, ZNF775

Column: NIHMS1835045-supplement-Supp_table_12_10.xlsx-TTN_control-Gene
Genes (232): ABAT, ABTB2, ACSS3, ACTA1, ADAMTSL5, ADAP1, ADGRL3, AKTIP, ANKRD33B, ANTXR2, APPL2, ARHGAP24, ARHGAP26, ARRDC3, ATOSA, ATP13A3, ATP2C1, ATRNL1, B3GALNT2, B3GALT5, BACH2, BCL2, BICD1, BMAL1, C11orf68, C14orf132, C1orf21, C5AR1, C5orf46, C6, CALD1, CARMIL1, CASD1, CBFB, CCDC6, CCDC93, CCND1, CFAP61, CHD1L, CHST3, CLEC16A, COLQ, CPEB4, CPED1, CREB5, CRIM1, CYP2J2, DCBLD2, DHRS3, DLG1, DOCK5, DOK5, DOK7, DPYSL2, DSEL, DUSP5, DYNC1I1, ECE1, EDNRA, EEF1A1, EEF1A2, EHBP1L1, EPB41L4B, EPHA7, ERCC3, FARP1, FEZ2, FKBP5, FLACC1, FLNB, FLNC, FNDC3B, FOXO3, FSTL3, FYN, GADD45A, GDAP1L1, GNA11, GPR27, GREB1L, H1-10, HBB, HEG1, HEPH, HMGN1, HSPG2, HYAL4, IER3, IER5, IGF1R, IGFBP2, IL31RA, ILDR2, INPP4B, INSR, JAK1, JAK2, KCNAB2, KCNJ4, KLF15, KLF9, KLHL3, KLHL36, KRABD3, LDLRAD4, LIN7A, LPIN1, MAFK, MAP2, MAP3K3, MBOAT2, MCAM, MFAP3, MT-CO3, MTCL1, MTM1, MTMR14, MXRA7, MYO18B, NAAA, NAP1L3, NCKIPSD, NES, NEURL1B, NFE2L1, NOVA1, NPPA, NPPB, NUAK1, ODC1, OGDHL, OSBPL6, P3H3, PAFAH2, PARVA, PCDH9, PDE3B, PDE7A, PDLIM1, PDZD2, PHF21B, PHLDA1, PIK3R1, PKD2, PLAGL2, PLCE1, PLEKHM1, PLEKHO1, PNPLA2, PPFIA4, PPM1B, PPM1K, PPP1R12C, PRAG1, PRICKLE2, PROS1, PTPN1, PTPN14, RANBP17, RASSF4, RBL2, RHBDF1, RMND5A, RNF141, RNF146, RNF217, ROCK2, ROR1, RPGR, RPS6KA2, RRAS2, SCGB3A2, SCN2B, SDSL, SF3B1, SGCE, SHC4, SLC15A4, SLC16A9, SLC22A23, SLC25A29, SLC4A7, SLC6A6, SLC7A8, SLITRK4, SMAD6, SNAP47, SOCS2, SORT1, SOS2, SPEN, SPOCK1, SPRED2, SPRY4, SRCIN1, SRGAP3, ST3GAL4, STAT4, SYNE2, TBC1D1, TBC1D9, THAP11, TMEM164, TMEM71, TMTC1, TNNC2, TSC22D2, TSPAN3, UBR1, UGGT2, ULK1, UNC80, USP53, VCL, VEGFA, WNT9A, XPO1, XPR1, YBX3, ZBTB1, ZBTB16, ZCCHC3, ZDHHC14, ZMAT1, ZMIZ1, ZNF106, ZNF189, ZNF385D, ZNF516, ZNF775, ZNF827, ZNF844

Column: NIHMS1835045-supplement-Supp_table_34_9.xlsx-control_LMNA-Gene
Genes (92): A2M, ADAMTS6, AGT, AIMP2, ANKRD33B, APOD, ASPN, CALCRL, CAVIN3, CBR3, CCDC196, CCL2, CFD, CHRM5, CLMB, COL3A1, CPE, CRLF3, CXCL10, DCN, DUOX1, DYSF, EMCN, EMILIN1, ENO1, ESR2, FCN3, FHL5, FIRRM, G0S2, GPR17, GRIK1, GSS, GUCY1A1, HGF, HMGN3, HS3ST1, ICAM1, IER3, IGFBP5, IQCK, KATNAL2, KNOP1, LAP3, LIPE, LPAR6, MARCHF1, MEGF11, MEIS2, MEOX1, MGST1, MRI1, MRPS16, MYH6, MYO7B, NAGLU, NEURL1, NKAIN2, NR2F2, P2RY6, PAX8, PGCKA1, PIGC, PRICKLE1, PRPF40B, PTHLH, PTP4A3, RARG, REDIC1, RHBDL2, ROBO1, RPS6KL1, RUNDC3B, S100A4, S100A6, SAMD5, SEMA3D, SESN3, SLC3A2, SLC4A8, SLC6A6, SPAG6, SPDYE5, ST6GALNAC2, TCHP, TIMP1, TINAGL1, TM4SF18, UBE2J1, VCAM1, WDR86, WFDC1

Column: NIHMS1835045-supplement-Supp_table_34_9.xlsx-control_PKP2-Gene
Genes (125): A2M, ACSM6, ADAM23, ADAMTS9, AGBL5, ARHGAP23, BAALC, BCL2L14, C11orf96, CABYR, CALCRL, CALD1, CAVIN3, CCDC85B, CD200, CDC37, CDH13, CEACAM1, CHSY3, CLIC5, CLMB, COL15A1, COL4A1, COL4A2, COPS6, DACH1, DAPK3, DYNLT5, DYSF, ELK3, EMCN, EPHA3, FABP4, FADS3, FAM167B, FCN3, FHL5, FLRT2, FSD2, GASK1B, GIMAP7, GPRC5B, GRB14, GUCY1A1, GUCY1B1, HRH1, HS3ST1, IER5L, IGFBP7, IL15, IQCK, ISM1, ITGA1, KCNJ1, KIFC3, KITLG, KLHL4, KNOP1, LAP3, LIPE, LPAR6, LRFN5, LRRC8B, MAGI1, MAMLD1, MEF2C, MEOX1, MPPED2, MSX1, MT-ND3, MYH6, NARS1, NDST1, NEURL1, NR2F2, NRP1, PGCKA1, PHACTR2, PIK3C2B, PLAU, PLCL1, PLK2, PNKP, PPFIA3, PPM1H, PRCP, PSMD7, PTGER4, PTP4A3, RAB32, RAMP3, RASGRP3, RASSF9, RBM20, RELL1, RFC3, RGS3, RHBDD3, RHD, ROBO4, ROR1, RPS6KL1, RWDD1, SEMA6B, SLC12A2, SLC25A21, SLC3A2, SMYD1, SNTB1, SON, SOX4, SPAG1, ST3GAL6, ST8SIA4, TBX3, TIMP1, TM4SF1, TM4SF18, TNFSF10, TRDMT1, UGCG, VSIR, XKR4, ZNF608, ZNRF1

Column: NIHMS1835045-supplement-Supp_table_34_9.xlsx-control_PVneg-Gene
Genes (63): A2M, ADGRG2, AIMP2, ARL4D, BCL2L14, CACNB2, CCDC196, CCL2, CDH12, CHRM5, CLIC1, CLMB, CNTNAP5, COMMD2, COXFA4L2, CPLX1, CYC1, ELP6, EMCN, EMP3, ENO1, ESR2, FAM167B, FHL2, FHL5, GFUS, HMGN3, HS3ST1, ICAM1, KLHL31, LPAR6, LRRTM3, M6PR, MEGF11, MEIS2, MRPS16, MYBPC3, MYH6, NPIPB2, PAX8, PGCKA1, PLA2G2A, PTP4A3, RPLP0, RYR2, S100A6, SERPINE3, SNCG, SOX4, SPAG16, TCF15, TINAGL1, TM4SF1, TM4SF18, TMEM208, TNNT2, TSPO, TTN, TUBA1B, TUBB, TXNDC9, WDR86, WFDC1

Column: NIHMS1835045-supplement-Supp_table_34_9.xlsx-control_RBM20-Gene
Genes (99): A2M, ADAMTS6, ADAMTSL1, AGBL5, ANKRD33B, APOL6, ARHGAP18, ARHGAP6, ARHGEF3, ARID5B, ARK2C, BATF2, BTN3A2, CALCRL, CAV2, CBR3, CCL2, CD34, CDH13, COL15A1, CSGALNACT1, CXCL10, DACH1, DYSF, EMCN, FAM167B, FGF12, FLRT2, G0S2, GALNT6, GASK1B, GBE1, GNG11, GPR82, GPRC5B, GUCY1A1, GUCY1B1, HS3ST1, IDO1, IFIT3, IGFBP5, INHBA, IQCK, ISM1, KATNAL2, KIFC3, KITLG, KLHL4, LAP3, LPAR6, LRRTM3, LYPD5, MAP3K8, MEIS2, MOB3B, MT-ND4, NFATC2, NOXA1, NR2F2, NTHL1, PAX8, PHLDB2, PLAG1, PLCL1, PLK2, PLS3, PPM1H, PTGER4, PTHLH, PTP4A3, RASSF9, RBM20, RCSD1, REEP2, RGS16, RIGI, RMI1, RTN4RL1, SAMD5, SEMA3D, SESN3, SETBP1, SLC25A21, SLC9A2, SPAG6, TENT5A, TGFB2, TGFBR2, TM4SF1, TM4SF18, TMEM273, TNFSF10, TP53I11, TP63, TRDMT1, UNC13C, WFDC1, XKR4, ZNF608

Column: NIHMS1835045-supplement-Supp_table_34_9.xlsx-control_TTN-Gene
Genes (192): A2M, ACSL1, ACTB, ADAM23, ADAMTS5, ADAMTS6, ADAMTSL1, AKR1C3, ANGPT2, ANXA1, APOD, APOL6, ARHGAP22, ARID5B, BAALC, BATF2, BCL2L14, BMAL2, BST2, C11orf96, C1R, C2CD4B, CACNB2, CALCRL, CAV2, CAVIN3, CCDC196, CCDC85B, CCL2, CCND1, CD34, CD63, CDH13, CDKN2D, CEACAM1, CFD, CFL1, CHODL, CLEC2B, CLMP, COL15A1, COL5A3, CPLX1, CXCL10, DACH1, DCN, DDX39A, DPYSL3, DTD1, DTX3, DYNLT5, DYSF, EFNB1, EMCN, EMP3, ENO1, EPHA3, ESR2, ETS2, EVA1A, FABP4, FABP5, FADS3, FAM167B, FCN3, FIRRM, FTL, GALE, GASK1B, GIMAP7, GNG11, GPRC5B, GRIK1, GSS, GUCY1A1, GUCY1A2, GUCY1B1, H2AC6, H2AJ, HLA-C, HMGN3, HRCT1, HS3ST1, ICAM1, IER3, IFI27, IFI27L2, IFITM3, IGFBP5, IGFBP7, IL15, IQCK, ISM1, KAZN, KDR, KIFC3, KITLG, LAP3, LPAR6, LSM7, LURAP1L, LY96, M6PR, MAGEH1, MAP3K8, MEGF11, MEOX1, MGST1, MMRN2, MYH6, MYL6, NID2, NMI, NR2F2, NR5A2, NRN1, NUTF2, OLFML2A, OPN5, PBDC1, PCBP1, PCNA, PGCKA1, PIK3C2G, PIM3, PLA2G2A, PLAU, PLK2, PLS3, PNRC1, PPIB, PPM1H, PTGER4, PTMA, PTP4A3, RABAC1, RAN, RCN1, REEP2, RELL1, RGS16, RNASE1, RPL13A, RPS11, RPS14, RPS18, RPS19, RPS6KL1, S100A11, S100A6, SELE, SEMA3A, SEMA6B, SH3BGRL3, SLC25A21, SLC25A6, SLC38A4, SLC3A2, SNCG, SPARC, SPDYE2, SYCE1L, TBX3, TCEAL9, TGFB2, TGFBR2, THSD7A, TIMP1, TINAGL1, TLL1, TM4SF1, TM4SF18, TMED4, TMEM160, TMEM273, TMEM88, TMSB4X, TNFSF10, TRIM5, TRIML2, TUBA1B, UBE2J1, UGCG, VCAM1, VIM, WFDC1, XKR4, ZFP36L1, ZFP36L2, ZNF16, ZNF385D, ZNF608

Column: NIHMS1835045-supplement-Supp_table_21_7.xlsx-control_LMNA-Gene
Genes (285): A4GALT, ABCB11, ABHD13, ABHD14B, ACE2, ACKR3, ACTG1, ADA, ADAM22, ADAMTS17, ADAMTS19, ADAMTSL2, ADH1B, ADM, AKR1C1, AKR1C2, AKR1C3, AKR1E2, ANGPTL2, APBB1IP, APLNR, APOL3, APOL4, APOL6, ARHGAP29, ARHGAP6, ARL4D, ARPC5, BAHCC1, BANK1, BCL3, BHLHE40, BICDL1, BIN1, BLVRB, BMF, BMPER, BMX, C1GALT1, C3, C7, C8orf34, CARHSP1, CATSPERB, CCDC69, CCL11, CCL2, CD38, CDH18, CENPO, CERS3, CFAP161, CFD, CHI3L2, CHL1, CHRM2, CNTN5, CNTNAP2, COL6A2, CPXM1, CSF1, CSRP1, CTSC, CWC25, CXCL12, CYB5A, DCLK1, DHRS3, DLK1, DUSP4, EDNRB, EFEMP1, EHBP1, EID1, ELANE, EPHA6, EPHB1, EPHX1, ETS1, FADS1, FADS2, FAIM2, FAM184A, FAM227B, FBLIM1, FBLN1, FBLN2, FBXO2, FGF10, FGF7, FGFBP2, FGFR4, FHOD3, FMNL1, FST, G0S2, G6PD, GAS2L3, GLIS2, GNA14, GNAO1, GORAB, GPC5, GPRC5A, GRID2, H1-2, H1-4, H2AJ, HGF, HIC1, ICAM1, ID2, IER3, IER5L, IGDCC4, IGFBP4, IGFBP6, IRF1, ITGBL1, ITPRID1, JUP, KANK2, KAZN, KCNE4, KCNJ8, KCNQ1, KLF10, LACTB2, LAMA4, LARP6, LDHA, LDLR, LRP1, LRP4, LRRC2, LSAMP, LSP1, LVRN, LYSMD2, MAN1C1, MAOA, MAP3K8, MARCHF3, MARCKSL1, ME1, MGST1, MIDN, MILR1, MLX, MMP28, MPG, MPZL1, MRGPRF, MROH2B, MT-ATP6, MT-CO1, MT-CO2, MT-CO3, MT-CYB, MT-ND1, MT-ND2, MT-ND3, MT-ND4, MT-ND4L, MT-ND5, MT-ND6, MT1A, MTHFR, MTSS2, MYH6, MYL6, NABP1, NALCN, NAV3, NECAB3, NFYB, NGF, NGFR, NID2, NKAPL, NLGN1, NOVA1, NQO1, NT5DC1, OSMR, PALMD, PAM16, PAMR1, PCDH18, PCDH7, PDE10A, PDGFRB, PGD, PGF, PGM5, PIM1, PIP5K1B, PIR, PLA2G2A, PLAC9, PLAU, PLAUR, PLCXD3, PLK2, PLXND1, PNRC1, PNRC2, POLR3G, PPARG, PPL, PPP1R3C, PRB2, PRICKLE1, PTGES2, PTGFR, PTGIR, PTGIS, PTH1R, PTPRD, RAB29, RARRES1, RASSF9, RERG, RET, RGR, RIPOR3, RNASEK, RNF212B, RPLP0, RPS6KL1, RSPO3, RWDD1, S100A4, SCARA5, SCD, SELENBP1, SEPTIN9, SERPINE3, SERTAD4, SFRP1, SH3BGRL3, SHISA5, SHMT1, SLC14A2, SLC19A3, SLC1A2, SLC25A37, SLCO2B1, SLFN5, SOCS1, SREBF1, ST3GAL5, ST8SIA1, STARD8, STEAP2, STUM, STX16, SUSD1, SYNE3, TAF7, TBX18, TC2N, TCEAL8, TCEAL9, THBS2, TIMP3, TMEM100, TMEM150C, TMEM208, TMEM45A, TNFAIP2, TNFRSF19, TNFSF14, TP53I11, TRABD, TRIM47, TRIP10, TRMT10A, TSSK3, TWIST1, TXNDC9, TXNRD1, VEGFD, ZFTA, ZNF385B

Column: NIHMS1835045-supplement-Supp_table_21_7.xlsx-control_PKP2-Gene
Genes (122): ACE2, ADA, ADAMTS19, ADAMTS4, ADAMTSL2, AKR1C1, APOL3, BCL3, BMX, C6orf120, CATSPERB, CCL2, CERS3, CHRM2, CNOT12, COL6A2, COMMD2, CPXM1, CTSC, CWC25, DUSP4, EDNRB, EID1, ELANE, EPHB1, FAIM2, FAM184A, FAM50A, FGF10, FMNL1, G6PD, GIT1, GLIS2, GNAO1, GPRC5A, H1-4, H4C3, HGF, ID2, IER3, IER5L, IGFBP4, IRAK4, ISOC1, JUP, KANK2, KAZN, KCNQ1, LDHA, LRP1, LRP4, LRRC2, LYSMD3, MAOA, MARCKSL1, MIDN, MLX, MPDU1, MRGPRF, MT-ATP6, MT-CO2, MT-CYB, MT-ND1, MT-ND4, MT-ND6, MUS81, MVK, MYH6, NABP1, NCKAP5L, NECAB3, NFATC4, NGFR, NID2, NKAPL, OSMR, PALMD, PAM16, PDE10A, PDGFRB, PGM5, PGP, PHGDH, PIP5K1B, PLA2G2A, PLAC9, PLAU, PLCXD3, PNN, PNRC1, PPL, PTGES2, PTGFR, PTGIR, PTGIS, PTH1R, RAB13, RGR, RHBDD3, RIPOR3, RWDD1, SAT1, SCARA5, SCD, SELENBP1, SERTAD4, SLC14A2, SLC51B, SLC5A9, SQSTM1, SRSF1, STK32A, SYNE3, TBX18, TLE2, TNFAIP2, TRIP10, TRMT10A, TXNDC9, UQCRFS1, VCP, ZCCHC24

Column: NIHMS1835045-supplement-Supp_table_21_7.xlsx-control_PVneg-Gene
Genes (92): ABCB11, ABHD13, ACE2, ADA, ADAMTS4, ADAMTSL4, AKR1C1, ALDH9A1, ARFGAP2, ARPC5, BMX, BTG1, C1S, C1orf52, CATSPERB, CCL2, CD38, CEBPZ, CERS3, COL6A2, COMMD2, CTSL, CWC25, DDX18, EID1, ELANE, ENY2, FGF10, FGF7, FST, G6PD, H2AJ, HMGN3, HNRNPA2B1, HNRNPDL, ID2, IGFBP4, IRAK4, KAZN, KCNE4, KCNQ1, LDHA, LRTM1, MAOA, MARCHF3, MARCKSL1, MGST1, MIDN, MLX, MT-ATP6, MT-ND1, MT-ND6, MYL6, NABP1, NECAB3, NFYB, NKAPL, ORMDL1, OSMR, PDE10A, PDGFRB, PGD, PGP, PHF1, PLA2G2A, PNN, PNRC1, PPL, PTGFR, RHBDD3, RHOT2, RPS6KL1, RWDD1, SAT1, SELENBP1, SLC36A4, SPRTN, SQSTM1, SRI, SRSF7, SYN3, TAF1D, TC2N, TDG, THAP7, TMEM176B, TPR, TXNDC9, UQCRFS1, VCP, ZNF22, ZRANB2

Column: NIHMS1835045-supplement-Supp_table_21_7.xlsx-control_RBM20-Gene
Genes (85): ABCB11, ACE2, ADA, ADAMTS19, ADAMTSL2, ADH1B, ADM, AKR1C1, ANKRD33B, APLNR, ARHGAP6, BCAR3, BIN1, BMPER, BMX, C7, C8orf34, CACNA2D3, CATSPERB, CCL2, CDH18, CHL1, CNTN5, COL6A2, CSF1, CSRP1, CTSC, DCLK1, DHRS3, ELANE, EPHA6, EPHB1, FAM184A, FGF10, FGFR4, FMNL1, FST, G6PD, GLIS2, GPC5, GRID2, HAS2, HTATIP2, IGDCC4, IGFBP4, ITPRID1, KAZN, KCNE4, LSAMP, MAOA, MARCKSL1, ME1, MPZL1, MRGPRF, NABP1, NAV3, NECAB3, NGF, PAMR1, PDGFRB, PGD, PIR, PLAC9, PLCXD3, PPARG, PPL, PTGFR, PTGIR, PTH1R, RGR, RIPOR3, ROBO3, RPS6KL1, SCARA5, SELENBP1, SFRP1, SLC1A2, SLC22A1, SLCO2B1, ST6GAL2, SYNE3, TC2N, TIMP3, TMEM150C, ZNF589

Column: NIHMS1835045-supplement-Supp_table_21_7.xlsx-control_TTN-Gene
Genes (376): A4GALT, ABCB11, ABCC1, ABCC3, ABHD14B, ACE2, ACER3, ACKR3, ACTG1, ACVRL1, ADA, ADAM22, ADAMTS17, ADAMTS19, ADAMTS4, ADAMTSL2, ADH1B, ADM, AIFM2, AKR1A1, AKR1C1, ANGPTL2, ANKRD33B, AP1B1, APBB1IP, APLNR, APOL3, ARHGAP15, ARHGAP6, ARHGEF3, ARID3A, ARPC5, ASAP3, ASS1, ATP1B3, BANK1, BCAR3, BCL3, BCL9L, BHLHE40, BIN1, BIN3, BLVRB, BMPER, BMX, BTG1, C1GALT1, C1QTNF1, C3, C7, C8orf34, CACNA2D3, CAMK1D, CATSPERB, CCBE1, CCDC69, CCL11, CCL2, CD248, CD38, CDC42EP2, CDC42EP4, CDC7, CDH18, CDO1, CDON, CEMIP2, CENPO, CERS3, CFAP161, CFD, CHD3, CHI3L2, CHL1, CHRDL2, CHST11, CMTM7, CNTN5, CNTNAP2, COL24A1, COL6A2, CPXM1, CSF1, CSRP1, CTSC, CUEDC1, CWC25, CXCL1, CXCL12, CYB5A, CYGB, DCLK1, DDIT3, DDX39A, DHRS3, DISC1, DNPEP, DOCK2, DOCK8, DRAP1, DUSP4, EDNRB, EFEMP1, EHBP1, ELANE, ENG, EPHA6, EPHB1, EPHB6, EPHX1, EPS8L2, EYA1, F3, FADS1, FADS2, FADS3, FAIM2, FAM184A, FAM227B, FAM50A, FBLIM1, FBLN1, FBLN2, FBXO2, FGF10, FGF7, FGFR4, FLOT1, FMNL1, FST, G0S2, G6PD, GADD45B, GBE1, GLIS2, GNA14, GNAO1, GPC3, GPD2, GPRC5A, GRID2, GRIK1, GRXCR2, GTF2IRD1, HAS2, HDAC1, HES1, HGF, HIC1, HILPDA, HK1, HK2, ID2, IGDCC4, IGFBP4, IGFBP6, IL18, IL18R1, INSYN2B, IRF1, ITPRID1, KANK2, KAZN, KCND3, KCNE4, KCNQ1, KIAA1671, KLHL25, LAMA4, LARP6, LDHA, LDLR, LGALS2, LMNA, LRP1, LRP1B, LRP4, LRRC23, LRTM1, LSAMP, LSP1, LSS, LTBR, LYSMD2, MAOA, MAP3K8, MARCHF3, MARCKSL1, MCRS1, ME1, MGST1, MIDN, MLXIPL, MMP28, MPDU1, MPZL1, MRGPRF, MT-CO2, MT-CYB, MT-ND1, MT-ND2, MT-ND3, MT-ND4, MT-ND4L, MT-ND5, MT1A, MT1M, MT1X, MTHFR, MTSS2, MUS81, MYL6, NABP1, NALCN, NAMPT, NAPRT, NAV3, NCKAP5L, NECAB3, NFATC4, NFYB, NGF, NGFR, NIT2, NMT1, NOVA1, NPPC, NQO1, NR2F1, NR4A1, NR4A2, NR4A3, NRP1, NTRK2, OSMR, PALMD, PAM16, PAMR1, PCOLCE, PDE10A, PDE1C, PDGFRB, PGAP4, PGCKA1, PGD, PGF, PGM5, PHF1, PHGDH, PHYHIPL, PIM1, PIR, PKDCC, PLA2G2A, PLAC9, PLAU, PLAUR, PLCB1, PLCXD3, PLEKHG6, PLXNB1, PLXND1, PNN, PNRC1, POC1A, POLR2E, POR, POU5F1, PPARG, PPL, PPM1G, PPP1CA, PRICKLE1, PRKAA1, PTCHD1, PTGFR, PTGIR, PTGIS, PTH1R, PTP4A2, PTPRD, PTPRS, RAB13, RAB26, RARRES1, RASD1, RASSF5, RASSF9, RBP5, RELB, RET, RGR, RIGI, RIPOR3, RNASEK, RNF122, RNF212B, RNF24, ROBO3, RPLP0, RPS6KL1, S100A10, SCARA3, SCARA5, SCD, SELENBP1, SEPTIN9, SERPINE3, SERTAD4, SFRP1, SH3BP2, SHISA5, SHMT1, SLC14A2, SLC19A3, SLC1A2, SLC24A3, SLC25A25, SLC38A4, SLC44A2, SLC4A3, SLCO2B1, SLIT3, SOCS3, SPDYE2, SPRTN, SQSTM1, SREBF1, ST3GAL1, ST3GAL4, ST3GAL5, ST6GAL2, ST8SIA1, STARD8, STAT3, STEAP1, STEAP4, STK10, STUM, SYN3, SYNE3, TAF6L, TBX18, TC2N, TCIRG1, THAP7, THRB, TIMP3, TLCD2, TLE3, TMEM100, TMEM150C, TMEM45A, TNFAIP2, TNFRSF19, TNFRSF1A, TNFSF14, TOM1, TP53I11, TP53RK, TRABD, TRIM13, TRIM47, TRIP10, TRPM3, TSBP1, TXNDC9, TXNRD1, UBXN8, UNC5D, VASN, VEGFD, ZBTB7C, ZFAND2B, ZFP36, ZNF385B

Column: NIHMS1835045-supplement-Supp_table_58_6.xlsx-control_PVneg-Gene
Genes (26): CACNA1C, CACNB2, CD36, CKMT2, DPY19L2, ERBB4, FGF12, FHL2, LDB3, LRRFIP2, LRRTM3, MAST4, MLIP, MYBPC3, MYOM1, NEBL, PDE3A, PDLIM5, PLCXD3, RBM20, RYR2, SLC8A1, TECRL, THSD4, TNNT2, TTN

Column: NIHMS1835045-supplement-Supp_table_47.xlsx-LMNA_control-Gene
Caption: S29. Proliferating lymphoids were rare and abundance was unchanged in disease (Figs. S30, 32A-D, **Table S47**)
Genes (47): ABCA2, ADCY9, ADGRG1, ADGRG7, AGAP1, ARRDC3, BNC2, C1QTNF6, C1orf21, CCL3, CCL4, CELF2, CLIC3, DCC, DNAJA4, DNAJB1, ETS1, H2AC6, HIVEP3, HSP90AA1, HSPA1A, HSPA1B, HSPA6, HSPH1, KLRF1, LINGO2, MB, MYL2, MYO18B, NPPA, PPA2, PTPN12, RASGEF1B, RGS2, RORB, RPS28, SLC26A3, SPON2, TBL1X, TBXAS1, THEMIS2, TNNI3, VPS37B, XKR6, XYLT1, ZBTB16, ZEB2

Column: NIHMS1835045-supplement-Supp_table_47.xlsx-PKP2_control-Gene
Caption: S29. Proliferating lymphoids were rare and abundance was unchanged in disease (Figs. S30, 32A-D, **Table S47**)
Genes (34): ADGRG1, AGAP1, AGPAT4, APBA2, ARID5B, C1orf56, CCL3, CCL4, CD69, CELF2, CXCR4, DUSP2, HBA2, KLF2, LEF1, LINGO1, LINGO2, MGAM, PRSS23, RASGEF1B, RGS1, RILPL2, SELL, SLC26A3, SMAP2, SRGN, TAFA1, TFEB, TNNI3, TSC22D3, TXNIP, VPS37B, XKR6, ZFP36

Column: NIHMS1835045-supplement-Supp_table_47.xlsx-PVneg_control-Gene
Caption: S29. Proliferating lymphoids were rare and abundance was unchanged in disease (Figs. S30, 32A-D, **Table S47**)
Genes (21): AGAP1, COL8A1, DDX60, DOCK9, EPSTI1, FOXP3, GALNT18, IFI44L, IFIT1, JUN, MRC1, NPPA, PDE7B, PHF2, SGSM1, SHANK3, SLC26A3, STAT1, TAFA1, TRERF1, XAF1

Column: NIHMS1835045-supplement-Supp_table_47.xlsx-RBM20_control-Gene
Caption: S29. Proliferating lymphoids were rare and abundance was unchanged in disease (Figs. S30, 32A-D, **Table S47**)
Genes (39): AFF2, AFF3, BCL2L11, BIRC3, BLK, CCN2, CXCR4, EEF1A1, FCMR, FGD2, GGA2, GNG7, GRAPL, GRK3, GSN, HBA2, HERPUD1, ITM2C, KLHL14, LINGO1, LRRK1, MARCHF1, MERTK, MLLT3, MZB1, NPPA, PI16, RAB30, RASGEF1B, RASSF6, RGS1, SARAF, SH2D4A, SMCHD1, STEAP1B, TSC22D3, TXNIP, XBP1, ZNF718

Column: NIHMS1835045-supplement-Supp_table_47.xlsx-TTN_control-Gene
Caption: S29. Proliferating lymphoids were rare and abundance was unchanged in disease (Figs. S30, 32A-D, **Table S47**)
Genes (37): ACTC1, ANKRD55, ARL17B, BCL11B, BMP6, CELF2, CHST11, CPT1A, DDIT4, DES, FCRL3, FKBP5, LEF1, LINGO2, MB, MGAT4A, MYL2, MYL3, NPPA, NPPB, PLEKHG3, PRR5, PRSS23, PTH2R, RNLS, S100A1, SERINC5, SLC25A4, SPON2, TFEB, TMC7, TNNC1, TNNI3, TPM1, TRERF1, TXNIP, XYLT1

Column: NIHMS1835045-supplement-Supp_table_44_2.xlsx-control_LMNA-Gene
Genes (163): ACTB, ADAM19, ADAM28, AGFG1, AIF1, AKR1A1, ANK2, ANKDD1A, ANKRD13D, AOC1, APOD, ARHGAP4, ARL4C, ARL4D, BASP1, BATF, BCL3, C11orf96, C1orf162, C4BPB, C7, C9, CCDC200, CCL18, CCL2, CCR1, CD14, CD38, CD44, CD55, CD63, CEMIP2, CFAP161, CFAP418, CHST15, CLEC7A, CLTA, CR1, CREM, CRHBP, CTSA, CTSB, CTSL, DCN, DOK5, DPF3, DRC10, EEIG2, EIF1AY, EIF4G3, ENG, ENPP2, ENTPD1, EPAS1, EPB41L3, ETV5, EXT1, FAM20A, FCER1G, FCGBP, FCGR3A, FERMT3, FPR1, FPR3, FSIP1, FTH1, G0S2, GIMAP7, GLCE, GLIPR2, GNE, GRIK1, HIF1A, HIVEP1, HSD17B13, HSD3B7, IKZF3, IL12RB2, IL4I1, ITGAM, KIFC3, LILRA5, LILRA6, LILRB4, LIMCH1, LMNA, LPAR6, LRRC4C, LY96, MARCO, MCC, MED12L, METRNL, MGP, MILR1, MKRN3, MMP16, MT-ATP6, MT-CO2, MT-ND2, MYO1G, NAALAD2, NABP1, NAIP, NEURL2, NLRP12, ODAD2, PAPPA2, PAQR3, PGAP6, PLA2G2A, PLAU, PLEKHG6, PLSCR1, PLTP, PPARD, PRKAR1A, PTCHD4, PTPN2, PTRH2, RAB11A, RBP5, REC114, RELB, RFX2, RGPD8, RHBDL2, RHOU, RNF149, RNF150, RPS9, RUBCNL, RXFP1, S100A11, S100A4, S100A6, S100A8, S100A9, SASH1, SATL1, SERPINB1, SLC16A9, SLC2A3, SMPDL3A, SPATA25, ST8SIA1, ST8SIA4, TBC1D2, TFRC, TGFBI, THBS1, TIMP1, TMC6, TMC8, TMED1, TMEM106A, TMEM163, TMEM86A, TPP1, TRPS1, TRPV4, YES1, ZNF577

Column: NIHMS1835045-supplement-Supp_table_44_2.xlsx-control_PKP2-Gene
Genes (227): ABCA1, ABCG1, ABHD3, ABI2, ABLIM3, ADAM28, ALKBH4, ANKRD13D, ARAP2, ARHGAP18, ARHGAP4, ARID5B, ARL4C, ARMC2, ATP2B1, BACH1, BASP1, BATF, BCAR3, BCL3, BCL6, BEST1, BLNK, BMP2K, C11orf96, C4BPB, C9, CACNA2D3, CCDC200, CCL18, CCL2, CCR1, CD14, CD200R1, CD209, CD28, CD300A, CD38, CD44, CD55, CEMIP2, CES3, CHST15, CIITA, CLEC7A, CLTA, CMIP, COTL1, CR1, CREB1, CTSA, CTSB, CTSC, CTSL, CTSZ, DAB2, DEXI, DMXL2, DOK3, DPP6, DRAM1, DRC10, EEPD1, EIF3D, EIF4G3, ENG, ENPP2, ENTPD1, EPAS1, EPB41L3, EPN1, ETV5, EXT1, EYA2, FAM20A, FBN2, FCER1G, FCGR1A, FCGR3A, FGD6, FLOT1, FPR1, FPR3, FYB1, G0S2, GASK1B, GK, GLIPR2, GNAI3, GOLGA4, GPA33, H1-3, H2BC18, HCK, HIF1A, HIVEP1, HIVEP2, HIVEP3, HMOX1, HPGDS, HPS3, HS3ST2, IER3, IGSF6, IL4R, IL7, IQSEC1, ISM1, JAK3, KCNJ5, KIFC3, KLHL13, LAP3, LGMN, LILRA5, LILRA6, LILRB4, LIMCH1, LITAF, LMO4, LPAR6, LRP1, LRRC4C, LY96, MAP3K1, MARCKS, MARCO, MCC, MCUB, ME1, MED12L, MEF2C, METRNL, MGAT4A, MILR1, MKNK1, MNDA, MNS1, MSR1, MTA2, MYO1G, NAALAD2, NABP1, NAGK, NAIP, NCKAP5, NEURL2, NEXMIF, NRDE2, NRL, NRP1, NRP2, OSBPL11, PAQR3, PCNX1, PIK3AP1, PKD2L2, PLAU, PLEK, PLEKHG5, PLEKHG6, PLSCR1, PLTP, PPARD, PRR5L, PTAFR, PTPN2, PTPRE, PTRH2, RAP2B, RELB, RELT, RFX2, RHOU, RNF135, RNF149, RNF150, RUBCNL, S100A4, S100A8, S100A9, SASH1, SERPINB1, SH3RF3, SIPA1L1, SLC16A10, SLC23A2, SLC2A3, SLC31A1, SLC9A9, SMPDL3A, SNX24, SRA1, SREBF1, SRGAP3, ST8SIA4, STARD3NL, TFRC, TGFBI, THBS1, TIGD5, TLR7, TMC6, TMEM106A, TMEM117, TMEM163, TMEM26, TNF, TPM4, TPP1, TRPS1, TRPV4, TYMP, VAV1, VAV3, VBP1, VCAN, VCL, VMO1, VPS9D1, WDFY3, WWP1, ZEB2, ZFP36L1, ZNF577, ZSWIM4, ZSWIM6

Column: NIHMS1835045-supplement-Supp_table_44_2.xlsx-control_PVneg-Gene
Genes (55): ACOXL, AGFG1, ANKRD13D, BASP1, C19orf38, C4BPB, C5orf58, CCDC200, CCL2, CCR1, CD14, CD38, CD55, CEBPB, CHST15, CLEC7A, CTSA, CTSL, DDX21, EXT1, FCER1G, FPR1, FPR3, GARIN2, GNE, HIF1A, IER3, IGSF6, KIFC3, LILRB4, LRRC4C, LST1, LY96, MARCO, MED12L, MT-CO2, MYH6, NEURL2, PAX8, PLAU, PLEKHG6, RGMB, RHOU, ROR1, S100A8, S100A9, SEMA6B, SERPINB1, SV2B, TBC1D2, THBS1, TMEM26, VMO1, YES1, ZNF696

Column: NIHMS1835045-supplement-Supp_table_44_2.xlsx-control_RBM20-Gene
Genes (35): BASP1, C4BPB, C9, CCDC200, CCL2, CCR1, CHST15, CLEC7A, CR1, CTSA, CTSL, CXCL17, DPP6, DRAM1, ENPP2, FCGBP, FGF13, FPR1, GRIA4, H1-3, HPGDS, IGSF6, IQCN, LSAMP, LY96, MARCO, MILR1, MT-CO2, NRP1, PLEKHG6, PRLR, RNF150, ROR1, S100A11, YES1

Column: NIHMS1835045-supplement-Supp_table_44_2.xlsx-control_TTN-Gene
Genes (103): ABCG1, ABHD3, ABLIM3, ACTB, ANKRD13D, ARL4C, BASP1, BATF, C11orf96, C4BPB, CCDC200, CCL18, CCL2, CD14, CD28, CD38, CD55, CHST15, CLEC4G, CLEC7A, CLTA, CR1, CRHBP, CTSA, CTSB, CTSL, CTSZ, CXCL17, DDX39A, DOK5, EEPD1, EIF4G3, ENPP2, ENTPD1, EXT1, FCER1G, FCGR3A, FPR1, FPR3, FSIP1, FTH1, G0S2, GLIPR2, GNA14, GNE, GPD2, GPNMB, GPRC5C, HIF1A, HIVEP1, HIVEP3, HPS3, HS3ST2, IGSF6, IQSEC1, LILRA5, LILRA6, LILRB4, LRP1, LRRC4C, LYVE1, MARCO, METRNL, MKNK1, MKRN3, NAIP, NCF4, NEURL2, PAQR3, PCNX1, PDGFRB, PLEKHG6, PLSCR1, PRDM6, PRKCA, PSAP, PTCHD4, RELT, RGS2, RHOU, S100A11, S100A4, S100A8, S100A9, SERPINB1, SLC2A3, SLC31A1, SMPDL3A, SPTLC3, SREBF1, SRGAP3, STOML1, SV2B, TFRC, TGFBI, THBS1, THEMIS2, TMC8, TMEM26, TPM4, TRPS1, VIM, WIPI1

Column: NIHMS1835045-supplement-Supp_table_45_14.xlsx-control_LMNA-Gene
Genes (229): ABCC3, ABLIM3, ACOX1, ADA2, ADARB1, ADCY4, ADGRB3, ADGRE2, AKAP6, ALPK2, AMPD3, ARID3A, ASAP1, ATF7IP2, ATP2B1, ATP8B4, ATRNL1, BASP1, BATF, BCL3, BHLHE40, BICC1, BLNK, BMP2K, C1R, C1orf54, C4BPB, C9, CASP9, CASTOR2, CBFA2T3, CCL2, CCR1, CD14, CD200R1, CD209, CD38, CD44, CDCP1, CDH13, CENPF, CEP112, CHST15, CLEC4G, CLEC7A, CLTA, CMIP, CNN3, COL19A1, COL3A1, COL5A1, COL6A3, CPNE5, CR1, CTSA, CTSB, CTSC, CTSL, CTSZ, CYTH4, DAB2, DCHS1, DEF6, DENND2A, DMXL2, DNMT3A, DYSF, EEPD1, EHBP1L1, EIF4G3, ENG, ENPP2, ENTPD1, EPB41L3, EPHB2, EXT1, FAM107B, FAM20A, FBN2, FCGR3A, FERRY3, FGF13, FGF7, FIGNL1, FLOT1, FN1, FPR1, FPR3, FYB1, GALNT6, GK, GNA15, GPC6, GPRIN3, GRAMD4, GRIA4, GRXCR2, HCK, HEG1, HIF1A, HIVEP1, HIVEP3, HK3, ICAM1, IGFBP4, IL17RA, IL21R, IL4I1, IL4R, IL7, ITGAX, JAK3, JPH4, KCNK13, KIFC3, KITLG, LAT2, LGMN, LILRA5, LILRA6, LILRB1, LILRB2, LIMCH1, LIMK2, LITAF, LPAR5, LPAR6, LRP1, LRP4, LST1, LY96, MACF1, MAP3K1, MARCHF2, MARCKS, MARCO, MARCOL, MBOAT7, MCC, ME1, MGAT4A, MIDN, MILR1, MINK1, MKNK1, MPP1, MRC2, MXD1, MYO18B, MYO1F, MYO1G, NABP1, NAGK, NAIP, NCKAP5, NEURL2, NHS, NLRP12, NMRK1, NOTCH1, NRP1, NRP2, NUP210, OLFML2B, PCED1B, PIK3CD, PIM1, PLAU, PLCB2, PLSCR1, PLTP, PPARD, PRKCA, PROS1, PRR5L, PSTPIP1, PTK6, PTPN2, PTPN22, PTPRE, RASGRP4, RASSF2, RBM20, RELB, RELT, RHOU, RNF150, RUBCNL, S100A8, SACK1H, SDC3, SEMA4A, SH3RF3, SIGLEC9, SLC27A6, SLC2A3, SLC9A9, SMIM35, SMPDL3A, SNX6, SOCS3, SORBS2, SRGAP3, ST18, STK32B, SYNE1, TBC1D2, TGFBI, THBS1, TLN2, TMC6, TMC8, TMEM106A, TMEM163, TMEM94, TMPRSS13, TNC, TNFRSF10A, TPM4, TPP1, TRPV4, TTYH3, TYMP, VAMP5, VAV1, VCAN, ZEB2, ZFP36L1, ZNF710
